Paper: PMC9822106 (part 149 of 178)
Source: Rummagene, which extracts columns of genes from supplementary tables. Genes are given as human symbols even where the study used another organism, and not in the table's order.

Column: pcbi.1010761.s009.xlsx-Fib_GEMs-V1614
Genes (17): ACTC1, CLDN14, METTL4, FASTKD5, BBC3, CLCN7, AK5, HERC4, DGCR2, SETD5, AMDHD2, TUBGCP5, TFF3, CPD, EVI5L, PCED1A, EXD3

Column: pcbi.1010761.s009.xlsx-Fib_GEMs-V1615
Genes (16): ZNF84, ZNF703, ELL, TMEM161B, ADAP2, KRT8, DENND4C, TMEM158, SERAC1, PAQR3, EFR3A, NCALD, PTP4A3, TUT7, DIS3L2, POU2F1

Column: pcbi.1010761.s009.xlsx-Fib_GEMs-V1616
Genes (17): SF3A2, WDR37, SOS2, TMEM200A, RCBTB2, UVSSA, GALK2, RPAP1, MAPDA, AMDHD2, PPP1R3F, DNAAF9, KAT8, STRADB, IPMK, MTMR10, PEX39

Column: pcbi.1010761.s009.xlsx-Fib_GEMs-V1617
Genes (17): HACD1, KLHL12, NSG1, CPNE8, MGRN1, POFUT4, VWF, CCL22, CAPG, ZNHIT6, RALGAPB, PABIR3, SDCBP2, MTA2, ETFBKMT, S1PR2, ZNF624

Column: pcbi.1010761.s009.xlsx-Fib_GEMs-V1618
Genes (17): RAB33B, DRC8, C2orf42, LPGAT1, EDEM1, CHRNA1, SFRP4, STK38, CCDC152, RCBTB2, RAP1GAP2, SLK, ZNF37A, EBLN2, CACNA1A, ZHX2, PSME4

Column: pcbi.1010761.s009.xlsx-Fib_GEMs-V1619
Genes (16): ZNF124, GAPVD1, ARNT, USP38, WDR59, CREB5, POU5F2, SLCO3A1, PSME4, ADCY7, SLC7A11, PGAP3, DHX57, CEP290, TET2, ADIRF

Column: pcbi.1010761.s009.xlsx-Fib_GEMs-V1620
Genes (17): NDRG1, XYLT2, CLCN5, DGKA, CHRNA1, SESN3, PAK1, TENT2, PAXIP1, ARHGAP25, AGFG1, ZNF91, ZNF224, MAP3K14, RCAN1, CARS2, STXBP2

Column: pcbi.1010761.s009.xlsx-Fib_GEMs-V1621
Genes (18): KAT8, RBM34, COL11A1, ZNF875, GTF2H2, PRR5L, CISH, SLF1, INTS15, VTI1A, AIF1, ARHGAP12, ZNF557, DSP, KIF1B, NEDD1, TRUB1, ARMC8

Column: pcbi.1010761.s009.xlsx-Fib_GEMs-V1622
Genes (18): SLC11A1, CDK5RAP1, KLHL9, PIGA, C19orf33, MALT1, ABCB10, ZNF461, OGFRL1, BMP2K, GCNT4, HELB, CCND2, VPS39, TNFAIP2, VPS45, PPM1D, GALT

Column: pcbi.1010761.s009.xlsx-Fib_GEMs-V1623
Genes (17): CC2D1A, SP1, ARAP1, RNF135, KPNA5, ZSWIM4, G2E3, TAF6L, CTBP2, DYRK1A, SLC25A36, SP2, VPS36, SAXO6, SERINC5, MMD, COG8

Column: pcbi.1010761.s009.xlsx-Fib_GEMs-V1624
Genes (15): CHMP7, NEK7, SMARCC2, NOL9, NPTN, CORO7, SOAT1, ARL8A, DTX3, DENND4C, TUBGCP5, ZBTB37, ACOX1, FST, RNF144B

Column: pcbi.1010761.s009.xlsx-Fib_GEMs-V1625
Genes (16): SPATA2L, ADAM28, RNASEK, CCAR2, MDM4, ARL14EP, IGF2R, EHMT1, MDM2, MAP7D3, SPATA33, ARL17B, ZDHHC18, LPGAT1, ARSG, GCNT1

Column: pcbi.1010761.s009.xlsx-Fib_GEMs-V1626
Genes (17): ABCA2, ATOSB, SP1, SLC43A1, MOB1B, PPP1R10, YTHDF1, PRR7, FRMD4B, ZNF682, LRRC14, TNXB, ZNF780B, R3HDM2, ZNF652, ZNF487, AKAP10

Column: pcbi.1010761.s009.xlsx-Fib_GEMs-V1627
Genes (16): LHPP, TOP3B, ABAT, PHF8, RALGPS2, GSE1, EXOC4, CDKN2C, PAQR7, RPRD1B, RNASEL, ZNF586, GATAD2B, SYT11, GLE1, AGO3

Column: pcbi.1010761.s009.xlsx-Fib_GEMs-V1628
Genes (16): FUT8, DENND1B, RASGEF1B, HGSNAT, DAGLB, SLC9A6, TSLIG2, CERT1, CAV1, SHPRH, ACSS2, RNF138, GABPB2, ARSB, ZNF829, SUPV3L1

Column: pcbi.1010761.s009.xlsx-Fib_GEMs-V1629
Genes (18): LPCAT4, UBXN2A, RPL7, MT1G, PSEN1, TRANK1, ATXN3, MRE11, LYRM7, TCP11L2, RIPOR2, PACS1, HIRA, BLTP2, ZNF44, MAP2K4, CBR4, HTT

Column: pcbi.1010761.s009.xlsx-Fib_GEMs-V1630
Genes (14): LRRC8C, ZNF383, CLDN7, NSUN3, DHX57, CEP250, SRF, NRIP1, ZSWIM6, VPS41, ATP2B4, DENND6A, ARHGEF40, PALMD

Column: pcbi.1010761.s009.xlsx-Fib_GEMs-V1631
Genes (19): DAAM1, HMGB2, ZNF234, ZDHHC1, HSPG2, ZMYM5, ARHGAP17, THAP5, TRIM52, NIPBL, PLK1, TCTN3, LASP1NB, CBR4, NUP107, RIGI, CNOT10, SZT2, GALNT2

Column: pcbi.1010761.s009.xlsx-Fib_GEMs-V1632
Genes (16): HECA, RPS6KA3, EED, MKNK2, SLC25A42, CA11, ITFG1, TTF1, RAB8B, ZNF644, HTRA1, DENND1B, ZNF84, TMEM106A, ZNF124, KRIT1

Column: pcbi.1010761.s009.xlsx-Fib_GEMs-V1633
Genes (18): POU2F1, CREBBP, ZBED6, DDX19A, ZNF432, TRIM39, HAGHL, KLHL12, URGCP, CENPC, ARHGAP12, GRAMD4, UBR5, PLA2G2A, LCAT, METTL22, C1QTNF3, TENT5C

Column: pcbi.1010761.s009.xlsx-Fib_GEMs-V1634
Genes (17): HERC5, ZNF280D, XYLT2, MRPS24, PDE4DIP, NBPF3, ZNF224, SMCHD1, TP53INP1, HYAL2, C1QB, MBD5, LRRC58, PPOX, MIOS, ZNF263, SLC11A1

Column: pcbi.1010761.s009.xlsx-Fib_GEMs-V1635
Genes (15): CSNK2A2, PRKCA, LRP1, RBM10, ZFYVE27, GPHRB, GBA2, POFUT2, PHF8, NAGA, WDR73, USP9X, DOCK5, HNRNPLL, FAM117A

Column: pcbi.1010761.s009.xlsx-Fib_GEMs-V1636
Genes (17): SPG11, TSC2, ELMO1, KIN, CAPRIN2, EIF3C, ATG13, ANKRD13A, KLHL36, ING5, TK2, GLE1, BCO2, ZNF680, ACLY, GBP5, SEMA3C

Column: pcbi.1010761.s009.xlsx-Fib_GEMs-V1637
Genes (16): DYNC1LI2, JMY, LSM14B, DNAJC5, TNIK, TIGD1, CRTC2, VPS9D1, NOL12, SETX, FAM117A, NEDD1, STK39, EBF1, MIEF1, MORC3

Column: pcbi.1010761.s009.xlsx-Fib_GEMs-V1638
Genes (15): IFIT1, MT1X, GPATCH1, TMEM255B, DIP2A, HCFC2, ZNF224, RBM48, GZF1, SCYL3, TNKS, HK2, CXADR, TUBB6, ZNF236

Column: pcbi.1010761.s009.xlsx-Fib_GEMs-V1639
Genes (18): ZNF410, EPG5, BCL6, ZNF257, WDSUB1, TMEM80, SLC25A53, SEC23IP, TRAPPC14, ABRAXAS1, CALCOCO1, VPS13C, H2AC25, C1S, PPP6R1, PRPS1, CCNYL1, C6orf136

Column: pcbi.1010761.s009.xlsx-Fib_GEMs-V1640
Genes (16): FAM228B, EPHA4, NUP214, PHC1, ZNF101, TMEM107, SMIM8, SERP2, ATG2B, DENND6B, SH2B3, GOLGA8B, TMEM63A, CLCN6, UXS1, NREP

Column: pcbi.1010761.s009.xlsx-Fib_GEMs-V1641
Genes (16): PGGHG, LCOR, GNL3L, FCGR3A, DRC8, KHDC4, AFF1, DUSP16, USPL1, AGO2, SLC8A1, CYTH3, MIIP, BRD3, KLHL2, RHOJ

Column: pcbi.1010761.s009.xlsx-Fib_GEMs-V1642
Genes (18): IQCB1, GRAMD1B, HELLS, TF, SLC38A12, APOBEC3G, WFDC2, ARL14EP, SMYD4, EIF4E3, TTC12, LRRC28, ANGEL2, SLC7A6, MBD2, TMEM63A, XRRA1, GCA

Column: pcbi.1010761.s009.xlsx-Fib_GEMs-V1643
Genes (17): NUDT16, SMARCD3, DCUN1D1, TANGO6, CLK2, NR4A3, MTMR12, WDR44, RNF38, DNAJA4, RDH13, BRAF, N4BP1, COQ10A, ATMIN, ZNF25, ATP10A

Column: pcbi.1010761.s009.xlsx-Fib_GEMs-V1644
Genes (18): ZMYM5, MXD1, SMAD4, ITGA9, TRAPPC14, H2AC20, SLC39A9, PADI2, STRN3, TMCO6, C3orf38, ATOSA, GCNT2, TLNRD1, ZNF549, WIPF3, KIAA0930, GALC

Column: pcbi.1010761.s009.xlsx-Fib_GEMs-V1645
Genes (16): SMIM1, MED26, FBXL20, EIF4E3, GNPAT, TTC13, ZSCAN5A, MAP9, FRAT2, CABIN1, ZNF569, SEMA4A, SFMBT2, MX2, VHL, CCR1

Column: pcbi.1010761.s009.xlsx-Fib_GEMs-V1646
Genes (15): GEMIN7, KIF20B, PRMT7, NRP1, EPB41L3, SCAPER, SLC7A6, PPM1D, CNTRL, ORC4, TMEM135, AK9, CSRP2, RNF122, LRIG1

Column: pcbi.1010761.s009.xlsx-Fib_GEMs-V1647
Genes (18): CXCL14, ARMC7, CHRNE, MGA, SNTB1, PPP1R3E, PTMA, ZNF347, GPD2, AMN1, FXYD3, PLEKHA2, METTL16, CACUL1, APC, WDR26, RIN3, TBCD

Column: pcbi.1010761.s009.xlsx-Fib_GEMs-V1648
Genes (19): KIAA1328, NRL, AGA, VCPIP1, P2RY11, TOM1, ITCH, CLCN7, RP2, KDM5D, ACVRL1, DDX51, TYW5, CYB561D1, GATAD2B, APH1B, PNPLA6, ZNF14, CLCN6

Column: pcbi.1010761.s009.xlsx-Fib_GEMs-V1649
Genes (19): P2RX1, XPC, FUT8, LDLRAP1, TBC1D25, YTHDF1, RUNDC1, FBXW11, RCOR1, SYNE2, POU2F2, ZNF222, POLI, ZNF546, DOCK5, TYW5, DHX57, CCNB1, ZC3H18

Column: pcbi.1010761.s009.xlsx-Fib_GEMs-V1650
Genes (18): DUSP22, ARID2, PIAS2, ABRAXAS1, ZNF879, IFI44, TREM1, SLC8A1, PSTPIP2, KDM6A, CCL19, CC2D1A, ULK1, FICD, ZNF14, EPS15L1, SRGAP2B, IVNS1ABP

Column: pcbi.1010761.s009.xlsx-Fib_GEMs-V1651
Genes (15): KLF12, MCTP2, LAMB3, NCK2, RNF4, ZCCHC8, TBL1X, SORBS2, BICD1, TNKS2, INPP5K, NCF2, SP140L, FXYD2, USP33

Column: pcbi.1010761.s009.xlsx-Fib_GEMs-V1652
Genes (17): AKT3, P2RX1, ZCCHC18, AASDH, TCTA, MAPRE2, MAP1B, ACOT7, KMT2D, SIMC1, FBXW7, CBR4, RBM48, IGF2R, EXOC3, RXRA, CYTH3

Column: pcbi.1010761.s009.xlsx-Fib_GEMs-V1653
Genes (17): AKAP7, NGLY1, PGBD4, ZNG1E, WDR83, KPNA6, LRRC8B, CLDN11, PATL1, GOLGA8B, GSAP, BCL9L, ASCC3, BKGD, S100A9, SMAD3, METTL3

Column: pcbi.1010761.s009.xlsx-Fib_GEMs-V1654
Genes (18): STK32C, TMEM80, CST7, PTCD3, INTS8, YY2, XYLT2, NOTCH1, NFYA, IFI44, ITPR2, RPS6KA5, IRAK2, B3GALT4, RFX5, SRRT, BTAF1, KLF7

Column: pcbi.1010761.s009.xlsx-Fib_GEMs-V1655
Genes (15): PPM1L, TRAF6, IFIT2, ANKRD27, RECK, GTPBP1, CCDC159, ZNF740, PXK, SLMAP, HSPBAP1, PANK3, ZNF16, ZNF282, BDKRB2

Column: pcbi.1010761.s009.xlsx-Fib_GEMs-V1656
Genes (18): INTS3, RCHY1, RAPGEF1, KCNK6, THEM4, SLC6A6, TDRD3, WDR48, VIM, NPRL2, PIP4P2, N4BP2, RC3H1, PGGT1B, NLRC5, SETX, ZFYVE16, BRWD3

Column: pcbi.1010761.s009.xlsx-Fib_GEMs-V1657
Genes (17): SGMS2, MKNK1, INPP4B, SLC26A11, PBX2, ASXL2, TBX1, TRIM33, WASHC4, ZNF770, ZNF841, SLC35E3, BLOC1S3, ZNF333, ELN, MRPS24, PYROXD1

Column: pcbi.1010761.s009.xlsx-Fib_GEMs-V1658
Genes (17): ZNF263, TUBE1, OSGIN2, ZNF689, GTPBP1, CYB5D2, SF3B3, RFX2, TRAPPC14, AKNA, MAML2, HYCC1, ADRB2, METTL3, TOB2, TOGARAM1, CWF19L2

Column: pcbi.1010761.s009.xlsx-Fib_GEMs-V1659
Genes (18): GCLC, CCN5, ABCA7, TENT4A, EHMT1, AGO4, ZNF775, UNK, TNFRSF10A, RNF14, FKBP15, C15orf40, ABAT, PIK3CA, ATP10A, ERCC6L2, DDI2, ZBTB41

Column: pcbi.1010761.s009.xlsx-Fib_GEMs-V1660
Genes (16): PRKCH, COQ7, STYX, RABL2B, PURA, TRPS1, EP400, C2CD5, BCDIN3D, EXOC3, SMYD4, TIA1, PABIR3, STAM2, PERP, HNRNPUL2

Column: pcbi.1010761.s009.xlsx-Fib_GEMs-V1661
Genes (19): GSAP, UPF3B, ISG20L2, CUL4A, RCBTB1, RNF122, SPTBN1, PPIP5K2, JAZF1, ZNFX1, GCH1, LYRM9, KANSL2, TANGO6, RESF1, YJU2B, DOT1L, DIP2B, ELK4

Column: pcbi.1010761.s009.xlsx-Fib_GEMs-V1662
Genes (16): WDR5B, PSTPIP2, TCAF2, MAP3K10, MICAL3, RAB3D, ZNF134, ZNF33A, TSPYL2, CAAP1, KBTBD2, MAN2A1, RANBP2, MCM5, PAXIP1, CLDN15

Column: pcbi.1010761.s009.xlsx-Fib_GEMs-V1663
Genes (15): PDE12, RPUSD2, PLXNB2, LYZ, SACM1L, ZNF586, ZNF451, JOSD1, SLC23A2, GNB5, MAP2K4, KCTD18, CDK11A, KMT5B, HARBI1

Column: pcbi.1010761.s009.xlsx-Fib_GEMs-V1664
Genes (15): ZCCHC24, F2RL3, TRIM52, MORC3, USP12, ZNF136, CRIM1, ITGAE, VPS9D1, RMDN2, PIK3CG, ATG2A, VILL, SEC16A, TTL

Column: pcbi.1010761.s009.xlsx-Fib_GEMs-V1665
Genes (15): ATP6V1E2, SERPINB7, NAA30, NOL4L, STARD9, ASXL1, CDC42EP3, C9orf72, LRRC7, LTBP4, SOCS5, THBS4, NQO1, CWF19L1, NSUN6

Column: pcbi.1010761.s009.xlsx-Fib_GEMs-V1666
Genes (17): RIMKLB, TMEM164, VIRMA, TK2, HYAL2, CHD1L, PLAGL1, SLC25A20, ZNF467, ATM, NOMO3, CATSPERG, KIF3A, PRPF3, ZNF319, SEC16A, FAM167B

Column: pcbi.1010761.s009.xlsx-Fib_GEMs-V1667
Genes (16): MLH3, ZNF385D, ADAM17, DDHD1, CYB5D1, PRXL2A, USP28, FRMD4A, HSDL1, INTS4, ARRB1, CLDN7, OSBPL11, TM7SF2, CD24, MAP4K4

Column: pcbi.1010761.s009.xlsx-Fib_GEMs-V1668
Genes (17): MPP1, SOBP, COG3, ATF1, ATG7, KLHL15, ZFAND4, FHIP1B, MICAL1, CENPF, EXOC1, FAM76B, TAFA2, KBTBD3, IFI44L, PHF21A, SMAD4

Column: pcbi.1010761.s009.xlsx-Fib_GEMs-V1669
Genes (16): ZNF184, RABL2B, IFT38, PHF3, ECHDC2, HAUS3, RC3H2, ADAM19, IRGQ, ZNF317, CNNM3, CCDC159, ARHGAP25, TSPYL4, RETREG1, GBP5

Column: pcbi.1010761.s009.xlsx-Fib_GEMs-V1670
Genes (14): KRT19, SIRAL2, SLC25A30, ZNF431, TFDP2, CHKB, NEK4, GALK2, THRA, MLLT6, DNMT3A, NUDCD3, ZNF587B, NACC2

Column: pcbi.1010761.s009.xlsx-Fib_GEMs-V1671
Genes (19): C12orf76, MYLIP, TFCP2, IL12RB1, BLTP3B, RC3H2, DENND1B, NLRC5, ARAP1, ZNF548, KIAA0513, TFDP2, F13A1, WDFY3, FABP4, CDCA7, POGLUT1, FAM91A1, USP53

Column: pcbi.1010761.s009.xlsx-Fib_GEMs-V1672
Genes (16): PARP4, KDM3A, CLDN11, FCHSD2, ABCD1, HELZ, AHCYL2, SGTB, TRANK1, DNAJC13, ST3GAL1, GADD45G, MACIR, SYNGAP1, ZNF76, STXBP5

Column: pcbi.1010761.s009.xlsx-Fib_GEMs-V1673
Genes (19): SLC12A6, ATP10A, ANAPC1, FASTKD5, UGCG, SNX29, PNPLA2, RAB30, TUBGCP6, VPS45, TNK2, CALD1, LIPE, LIF, PLXND1, LRRC8B, ZNG1B, H2AC6, FBXO3

Column: pcbi.1010761.s009.xlsx-Fib_GEMs-V1674
Genes (15): C2orf69, SPG11, ECE1, DGLUCY, GALNT2, VWA1, KCTD13, PRRC2A, FCHSD1, VMAC, NRGN, NRDE2, ZNF292, ABHD3, NR3C1

Column: pcbi.1010761.s009.xlsx-Fib_GEMs-V1675
Genes (17): SLC37A3, ZC3H7A, ZRSR2, NAA16, FEM1C, KAT6A, ZNF880, SLC25A40, MMP17, ETV3, USP7, APOL2, CCSAP, PLEKHF2, EIF5AL1, PIAS3, HELZ

Column: pcbi.1010761.s009.xlsx-Fib_GEMs-V1676
Genes (16): BCAT1, STAM2, APAF1, PIDD1, REL, SLC9A6, GTPBP1, LPIN2, CNNM2, FCHSD2, VPS45, TBP, TMEM143, NMB, DENND3, CDK17

Column: pcbi.1010761.s009.xlsx-Fib_GEMs-V1677
Genes (18): CD38, OBI1, GAS6, DIS3L2, OSBPL10, QTMAN, HYCC2, SLC2A13, TBC1D19, LIF, PDE12, DDI2, SYTL2, ATXN1, SHLD1, CD200, HACD1, PPIL2

Column: pcbi.1010761.s009.xlsx-Fib_GEMs-V1678
Genes (19): HENMT1, PIKFYVE, MILR1, PRRT3, FLCN, PIF1, TOGARAM1, ADHFE1, RIPK3, AP5B1, CHFR, MMS22L, NAA25, SH3BP2, ARHGAP35, FAM91A1, COL5A3, RFFL, PDE2A

Column: pcbi.1010761.s009.xlsx-Fib_GEMs-V1679
Genes (15): PAGE2, SCLT1, ADAM17, TMEM60, GSE1, CTSV, ZNF736, C1orf174, NKAPD1, RFX3, WFDC1, DTNBP1, PPP1R15B, NXPE3, NCOR2

Column: pcbi.1010761.s009.xlsx-Fib_GEMs-V1680
Genes (17): ZCCHC24, TP53INP1, RAB3GAP1, GALNT10, EHMT2, COG5, TMEM120B, FBXL17, FZD10, NFX1, ALKBH6, ATF7IP2, MROH1, GNPAT, GPCPD1, KCNE1, XAB2

Column: pcbi.1010761.s009.xlsx-Fib_GEMs-V1681
Genes (17): ST3GAL2, PAQR3, RNF41, CEMIP2, FAM174B, CDK6, ZRSR2, ZHX2, CYB5D2, LMTK1, ZFP14, PRRT3, MLXIP, MARCO, CTCF, PLAG1, LEAP2

Column: pcbi.1010761.s009.xlsx-Fib_GEMs-V1682
Genes (18): SLFN12, ZC3H8, PGBD4, MT2A, GADD45G, ZNF786, ZNF44, IL2RA, TAF1, ZNF350, LRRC28, PRDM1, MINDY1, ZNF335, TIPARP, CERK, ADAMTS1, PDPR

Column: pcbi.1010761.s009.xlsx-Fib_GEMs-V1683
Genes (18): BICD1, CXCL11, NCOA1, SEC24D, MADD, GPD2, ZBTB10, PPM1K, DRAXIN, ZNF675, GAB3, UBXN7, DIP2A, SPRTN, PPWD1, DCP2, USP21, RPRD1B

Column: pcbi.1010761.s009.xlsx-Fib_GEMs-V1684
Genes (17): TTC32, SPG11, TBC1D2B, ZNF385A, MDM2, SYMPK, BRPF3, DHRS1, MAP3K14, PPP2R5A, ZNF561, MMGT1, STK36, NQO1, CCL21, ZNF75D, ARMC2

Column: pcbi.1010761.s009.xlsx-Fib_GEMs-V1685
Genes (17): POGK, STK38, FCHSD2, SPIDR, ADHFE1, ALG12, ADAM19, ZNF726, GZF1, SMOX, ATXN7L3B, MLH3, XPO7, R3HDM1, TLE3, MLLT10, CCDC30

Column: pcbi.1010761.s009.xlsx-Fib_GEMs-V1686
Genes (17): PTCD3, AGO2, PGGT1B, BMAL1, RDH13, CCDC142, SATB1, PLEKHM1, SIRAL2, RABL2A, ZNF12, HEXD, RABEP2, AP5Z1, CCL3, CCDC144A, CAPN12

Column: pcbi.1010761.s009.xlsx-Fib_GEMs-V1687
Genes (16): ALG6, RENBP, BOD1L1, ERO1A, RDH5, SAMD8, RRAGD, PELI3, EBLN2, ZNF493, SELP, TTC13, ZNF557, PPP4R3B, RUNX3, C3AR1

Column: pcbi.1010761.s009.xlsx-Fib_GEMs-V1688
Genes (18): CRLF3, VPS52, LRBA, ITGB8, BRSK1, SNX10, EDN1, PARP6, IFFO1, FAM78A, RHBDD1, TFR2, LENG1, KDM2A, ATE1, NOP9, R3HCC1L, KIF13B

Column: pcbi.1010761.s009.xlsx-Fib_GEMs-V1689
Genes (16): SCG5, MAP3K12, EXOC3, NAF1, STYX, DHX57, PPP6R2, DDX10, SGMS2, POMC, RELCH, STEAP4, GPR146, ANXA1, CHD8, RRAGB

Column: pcbi.1010761.s009.xlsx-Fib_GEMs-V1690
Genes (14): FAM76B, GSDMB, ARHGAP1, BMP2K, ZNF75A, CPM, PUM1, PRRT2, SLC39A8, PTGER2, B3GALT4, POLR2M, SF3B3, CLASP1

Column: pcbi.1010761.s009.xlsx-Fib_GEMs-V1691
Genes (18): IFI30, PGAP6, TSC22D1, ZFX, MNMIP1, AKNA, SLC6A6, FAM174B, SPOP, ZNF480, RPUSD2, ZNF83, CCDC9, ANKDD1A, CTBP1, ARMCX4, RSAD2, FBXL20

Column: pcbi.1010761.s009.xlsx-Fib_GEMs-V1692
Genes (18): FAR1, USF3, EPHX2, SPRR2D, USP25, UBR4, CEMIP2, TLK1, IGF2R, WDR37, ANKHD1, TBL1X, NLK, KRI1, MSLN, APOBEC3C, CX3CR1, SULF1

Column: pcbi.1010761.s009.xlsx-Fib_GEMs-V1693
Genes (17): USF3, DGAT2, PRR12, ZNF780A, CUL2, SLFN12L, ZNF134, COG2, WWC3, LINS1, RCOR1, COQ10A, PRR4, SPARC, RC3H1, CFAP410, C2orf76

Column: pcbi.1010761.s009.xlsx-Fib_GEMs-V1694
Genes (16): THAP1, TCIM, SLC6A6, ZNF566, PLEKHA1, KCTD2, COL18A1, SS18L1, TNRC18, UVRAG, CDK19, PHF8, IFFO1, ETV7, NOMO1, KLF16

Column: pcbi.1010761.s009.xlsx-Fib_GEMs-V1695
Genes (15): PDS5B, ELL2, ANKRD13A, PBX4, SAMD1, MYO6, PPWD1, ATG7, LPCAT1, PHAF1, KIF3A, ADM, AFTPH, LRFN1, RASSF7

Column: pcbi.1010761.s009.xlsx-Fib_GEMs-V1696
Genes (17): PDE12, PUM2, AKR1C1, MTHFSD, ARMC7, BRCC3, SLK, SACM1L, RFX3, GATAD2B, ZNF277, ZNF544, LDB2, PRPS1, RABGEF1, KLHDC4, CYRIA

Column: pcbi.1010761.s009.xlsx-Fib_GEMs-V1697
Genes (18): DICER1, NAA30, PIM2, ZNF808, PLIN2, CBL, CPEB4, TAF8, SLF1, ARL8A, XPO6, MIA3, HPS3, GNG2, SLC25A30, ZNF770, APMAP, VPS50

Column: pcbi.1010761.s009.xlsx-Fib_GEMs-V1698
Genes (18): FABP5, ZRANB1, ZNF557, CHUK, KLHL20, TNFSF12, GNS, KRT78, ARHGAP19, NDE1, NICN1, CTC1, GCA, USP7, SMARCD3, ZNF385D, DDX19A, PDK1

Column: pcbi.1010761.s009.xlsx-Fib_GEMs-V1699
Genes (18): SDCBP2, DIP2A, BBS9, ERCC6L2, BRPF3, ARID2, FAM199X, ATXN3, OGG1, CCNY, MAP1LC3B2, INO80D, RIF1, ATP6V1A, BTG1, H6PD, SYCE1L, ZNF548

Column: pcbi.1010761.s009.xlsx-Fib_GEMs-V1700
Genes (15): RAB8B, EFNA5, OBI1, TMTC1, RNF170, SLC9A8, XPNPEP3, YLPM1, TBC1D14, SDCBP2, SCYL3, USP12, GIGYF1, NUP153, TARS3

Column: pcbi.1010761.s009.xlsx-Fib_GEMs-V1701
Genes (15): NHSL2, AP4S1, CHUK, EML4, LAMB3, RUFY1, WDR27, SMG7, KIAA0040, SPRR2F, DFFB, CBL, OTULIN, ANKDD1A, RYBP

Column: pcbi.1010761.s009.xlsx-Fib_GEMs-V1702
Genes (17): TRIM35, CALHM6, BASP1, EGLN1, RERE, PRR4, ZNF43, LRRC8B, ZNF790, ABHD2, SNAP47, SPRR2D, SNAI2, CAMKK2, SLC18B1, GPR82, ZNF776

Column: pcbi.1010761.s009.xlsx-Fib_GEMs-V1703
Genes (18): YPEL4, LCN2, SF3B3, NLK, PPP1R12C, VTI1A, ZNRF2, PPP1R35, RPRD1B, OGG1, ERCC5, ABCA5, DCAF5, KAT6A, TOR1AIP2, ELMOD3, EID3, PRKAB2

Column: pcbi.1010761.s009.xlsx-Fib_GEMs-V1704
Genes (16): FBXO38, RNF14, PSPC1, EEIG2, FAM174B, TAF1C, ZNF500, SLF2, JAG2, ZNF544, WDR26, DDX60L, TNF, ITPRID2, LRRC58, PREPL

Column: pcbi.1010761.s009.xlsx-Fib_GEMs-V1705
Genes (14): ZNF628, ARHGEF40, GK5, R3HDM2, CDADC1, STIM1, IRS2, ABCA5, ATXN7L2, PRPF18, LRP2BP, KLHL12, INSR, INTS8

Column: pcbi.1010761.s009.xlsx-Fib_GEMs-V1706
Genes (16): CD302, POC1B, TET2, HUWE1, MXD1, SNX10, PAN3, PDGFRA, COL6A3, PTAR1, SLC7A6, TRAPPC9, C1GALT1, NEK8, ZNG1E, ADNP

Column: pcbi.1010761.s009.xlsx-Fib_GEMs-V1707
Genes (19): ADPRM, ZNF331, SMG6, STARD3, TAF1A, PRKAA1, ADARB1, LRRC28, CALHM6, CSTF2T, MBD2, TARS3, TCHP, MARK2, RPAP1, ZFYVE27, GGA2, H1-4, RALGDS

Column: pcbi.1010761.s009.xlsx-Fib_GEMs-V1708
Genes (17): TAF6L, CYP2R1, CDYL2, TMT1A, NSUN3, SEC23IP, CYP3A5, EPC2, CENPV, SP3, ZNF516, SFRP2, GRK3, SLC38A9, ZFP90, TRIM11, COG2

Column: pcbi.1010761.s009.xlsx-Fib_GEMs-V1709
Genes (17): NFATC2, MTMR3, ZNF559, LPCAT1, LDLR, BBIP1, RPGR, CCL3, IGHMBP2, PUS7L, MED23, TMEM41B, PATZ1, SLC27A3, ZCCHC10, F5, USP28

Column: pcbi.1010761.s009.xlsx-Fib_GEMs-V1710
Genes (17): CLCN7, ZNF510, HERC4, PANK3, TMLHE, RPAP2, CIC, SNX29, PAQR7, INHBA, DDX10, TOX2, RELT, TBX1, GPX3, RPA4, NRIP1

Column: pcbi.1010761.s009.xlsx-Fib_GEMs-V1711
Genes (16): DCP2, ABCA2, ST8SIA1, CWF19L2, DOCK11, THAP1, KDR, AKAP8, SNX29, ENPP5, SSX2IP, IRF9, MYOM2, CPSF7, SMG7, CCL19

Column: pcbi.1010761.s009.xlsx-Fib_GEMs-V1712
Genes (17): TEPSIN, HMG20A, FASTKD5, TLE3, BCAS3, WDFY1, ZNF814, DBF4, MSC, RAD54L2, USF1, ZNF212, ADAM15, ELMOD3, CD36, CREBBP, NBPF12

Column: pcbi.1010761.s009.xlsx-Fib_GEMs-V1713
Genes (18): PRKACB, MAN2C1, ZBTB43, FGD4, MYLIP, PER1, ZNF92, DCLRE1C, ZNF2, GTF2H2, CASD1, COLGALT2, HSPG2, RALGAPA1, CDK11A, DAGLB, MAP1LC3A, MBD5

Column: pcbi.1010761.s009.xlsx-Fib_GEMs-V1714
Genes (16): HELB, MMP23B, HCK, KBTBD7, OPA1, UHRF2, VAMP4, HIPK3, PHACTR1, TBC1D9, SLC4A7, RCOR3, PIP4P2, CLMN, IRF7, CTSK

Column: pcbi.1010761.s009.xlsx-Fib_GEMs-V1715
Genes (16): CACNA1A, FAM219B, ZNF263, ACADSB, ZNF689, POM121C, GSAP, AHNAK2, ZNF628, FAM193A, IL21R, SLC16A7, UBXN7, HDAC7, RBM12B, KIF2A

Column: pcbi.1010761.s009.xlsx-Fib_GEMs-V1716
Genes (17): DUSP2, RNF43, CPT1A, APOOL, CRLF3, GAK, BGN, TIAM1, FAM43A, ATE1, TBCCD1, RIC8B, LACTB, LAMA3, MRPL53, EIF5AL1, LCORL

Column: pcbi.1010761.s009.xlsx-Fib_GEMs-V1717
Genes (16): TUT7, ATM, ZNF284, AP1G2, ZNF784, GCLC, MARF1, MYO5A, TOM1, PHKB, TUBA1B, ULK2, ZNF384, MAML2, TRAFD1, KDM5C

Column: pcbi.1010761.s009.xlsx-Fib_GEMs-V1718
Genes (16): SH2B3, TVP23C, ZNF652, BICD1, RBM48, KCTD2, ZDHHC2, DAPK1, TNRC6A, MSI2, GARRE1, EP400, RC3H2, STAT2, IP6K1, PROCA1

Column: pcbi.1010761.s009.xlsx-Fib_GEMs-V1719
Genes (18): POC1B, ALDH3B1, KRT13, DOCK5, ZBTB1, COL15A1, DHRS1, PARP8, GALT, ETNK1, SLC25A45, TMEM135, DPP8, CCDC97, KCNJ2, XKR8, AGA, PURB

Column: pcbi.1010761.s009.xlsx-Fib_GEMs-V1720
Genes (19): RNF19B, DSTYK, KMT5C, EHF, MLLT6, PRKRIP1, LRRC14, LRRC17, CHD3, ANKRA2, ZNF100, FAM193A, CDK19, ZNF707, TNFSF13B, ZNF678, MIGA1, PDS5B, ZNF561

Column: pcbi.1010761.s009.xlsx-Fib_GEMs-V1721
Genes (18): PID1, PAQR3, SRRT, ATG14, MLKL, KBTBD7, ACAA2, LMO7, NUP58, ITGA4, CKAP2, PROCA1, HLX, RPAP2, MAP3K7, CNOT8, CHORDC1, MCPH1

Column: pcbi.1010761.s009.xlsx-Fib_GEMs-V1722
Genes (18): USP28, UHRF2, PIGN, TTPAL, FYCO1, NUP58, GARRE1, SETD5, AUTS2, MLH3, PPIL2, ADGRE2, SLC35E1, SNIP1, TAB3, OAF, HAGHL, ATP1B1

Column: pcbi.1010761.s009.xlsx-Fib_GEMs-V1723
Genes (17): RNF14, BACH2, MVD, FHIP2B, CRY1, ATG2A, MFHAS1, SZT2, RASSF4, EPG5, TOB1, PIK3R3, STK32C, SLC39A10, LTB, DTX3L, PDE9A

Column: pcbi.1010761.s009.xlsx-Fib_GEMs-V1724
Genes (16): SEMA7A, MVD, USP21, LRIG1, ARHGEF9, STX1A, FABP3, ORC2, ZNF2, NUP214, ZNF432, ARL8A, PDGFD, UBXN11, TIPARP, RRN3

Column: pcbi.1010761.s009.xlsx-Fib_GEMs-V1725
Genes (16): PLCE1, NPIPA1, ADARB1, IRF2BPL, SLC2A3, RB1, ITPR2, C1GALT1, ZNF845, CCDC28A, PRKAA1, ARHGAP35, RRP12, FAABTP, ZNF143, ZNF699

Column: pcbi.1010761.s009.xlsx-Fib_GEMs-V1726
Genes (18): LETMD1, CCDC57, VCPKMT, ZNF626, ATP11A, SETD1B, SLC25A35, COG5, RNF14, SCG5, NKRF, BLTP3B, ZNF687, POLI, RAD17, C5orf22, ZNF780B, ZNF107

Column: pcbi.1010761.s009.xlsx-Fib_GEMs-V1727
Genes (17): PCNX1, WWTR1, HOXB3, LYRM1, PPM1D, ING3, KIAA0930, CGAS, WIPF2, GCNT1, CAMTA2, SETD1A, DNAAF9, ZNF184, HEATR3, USP22, CBFA2T2

Column: pcbi.1010761.s009.xlsx-Fib_GEMs-V1728
Genes (16): VWA5A, SNAP47, HELQ, SKIC2, HTT, ZNF234, DUSP22, PHKG2, NUP160, HMBOX1, SPRTN, CEP135, HMG20A, SYCE1L, CDK13, FBN2

Column: pcbi.1010761.s009.xlsx-Fib_GEMs-V1729
Genes (18): H1-4, HOPX, N4BP1, NXF1, DBT, SPTBN1, ALG12, STX3, KPNA6, SEMA3B, CD38, BEX2, ELF3, ZNHIT6, SIRAL2, ANKDD1A, ZNF652, AGK

Column: pcbi.1010761.s009.xlsx-Fib_GEMs-V1730
Genes (15): PIGG, STXBP3, KLF2, MFAP4, LEMD3, RPA4, CCDC136, TRIM14, XYLT2, ERO1A, ZNF383, GLYR1, STK24, PLEKHN1, MLLT10

Column: pcbi.1010761.s009.xlsx-Fib_GEMs-V1731
Genes (18): CIITA, TIRAP, MTMR4, RARA, SMAD4, GNA13, MRPL10, CERK, ITPK1, FOXJ3, FAAP100, MZF1, LRRC27, SAMD1, MMP12, NOL12, SLC7A6OS, SPHK2

Column: pcbi.1010761.s009.xlsx-Fib_GEMs-V1732
Genes (16): EXOC6, MMGT1, VPS37B, SCAMP4, ALKBH6, CCNT2, CASP10, PIGB, NNT, ZCCHC8, TRAPPC9, KIF22, MRNIP, ZNF181, PIGA, HCFC1

Column: pcbi.1010761.s009.xlsx-Fib_GEMs-V1733
Genes (18): MYBL1, TGFBRAP1, CXCL14, SHC1, CBR4, XPNPEP3, RBBP5, CSNK2A2, CEPT1, CCL7, PYGO2, NUP214, MTMR4, SZT2, ELN, ZNF592, CTCF, PPM1L

Column: pcbi.1010761.s009.xlsx-Fib_GEMs-V1734
Genes (18): NBPF11, ZNF821, TBX1, HIRA, TXNDC11, EXOC4, CAMKK2, STK38L, GABPB2, DOCK9, SRRT, TUBB2B, IL17RA, COG2, PHF21A, ZNF689, TIE1, INO80D

Column: pcbi.1010761.s009.xlsx-Fib_GEMs-V1735
Genes (15): DPP8, GRIPAP1, EEIG1, RCSD1, LENG8, ZNF589, BTBD7, ASS1, GNAQ, GAB1, KRT81, NISCH, RETREG1, APOL1, ANKZF1

Column: pcbi.1010761.s009.xlsx-Fib_GEMs-V1736
Genes (17): TRIM39, PDK1, TYK2, CACNA2D4, ACBD4, NTS, PPP1R35, ASTE1, ANKRD35, CDC42EP4, TIA1, BRWD3, MVD, DUOX1, TNKS2, ZBTB44, GRAMD4

Column: pcbi.1010761.s009.xlsx-Fib_GEMs-V1737
Genes (17): BLTP1, ARIH1, PNPLA6, SLC25A42, STAMBPL1, STAT6, VPS36, MAML2, DTHD1, ARSB, ZNF493, STX17, PRKCH, SLC43A2, METTL8, MAPK11, BAG5

Column: pcbi.1010761.s009.xlsx-Fib_GEMs-V1738
Genes (18): ATP2B4, ZNF148, RBBP5, RNFT1, GCH1, NRROS, NEIL1, DDX51, FHIP2B, MIGA2, SLC8A1, SLFN12, PRR4, PRKAB2, PHTF2, RIGI, RAB27B, APBB3

Column: pcbi.1010761.s009.xlsx-Fib_GEMs-V1739
Genes (16): SELENON, NUP43, MED17, FOXJ3, NRG1, WDR59, EIF5A2, POMT1, CCNB1, CLDN11, ZNF451, DENND6A, PTAR1, CCDC88B, CYP2R1, MAPK11

Column: pcbi.1010761.s009.xlsx-Fib_GEMs-V1740
Genes (18): KYNU, OTULIN, NEMP2, TTBK2, SLC36A1, PHLDA2, RNF38, MDC1, MSH3, SMARCA2, CST1, HECA, DHX8, TULP4, ROBO4, BRD10, ATXN7, TP53INP2

Column: pcbi.1010761.s009.xlsx-Fib_GEMs-V1741
Genes (19): ARB2A, JAZF1, ZMIZ1, NEIL2, DEGS2, THAP6, CPA5, ALG11, MCAM, ADNP2, TEPSIN, COG1, ELK3, C3orf38, SLC15A4, MIGA2, SP4, TTC21A, NUP160

Column: pcbi.1010761.s009.xlsx-Fib_GEMs-V1742
Genes (17): JAG1, GPR137B, SNRNP48, PATJ, KLHDC10, SOCS5, CWC22, ADNP2, PPIL2, OTUD5, PANK3, ZNF587B, PDLIM3, TCTA, CBLB, PPP1R12B, RASSF3

Column: pcbi.1010761.s009.xlsx-Fib_GEMs-V1743
Genes (16): ADPRM, ZBED6, SNED1, FCHSD1, AGO2, RIC8B, TIPE1, SPATA33, PDIK1L, ARMC8, RAB11FIP2, H2AC6, TMEM140, ZBTB38, RAD17, QTGAL

Column: pcbi.1010761.s009.xlsx-Fib_GEMs-V1744
Genes (18): DSC3, GLMN, TFDP2, ULK4, MAP3K1, ACOT4, PADI4, DENND2C, FBRS, PIGA, MILR1, COL14A1, NBPF14, AGR2, CLCN5, TCF7, PLXND1, ZNRF2

Column: pcbi.1010761.s009.xlsx-Fib_GEMs-V1745
Genes (19): S100A11, PNPLA2, ZNF362, ZNF143, HHAT, MTRFR, ZNF136, TRPS1, FBXO3, PHTF2, PYGO2, UGGT1, HINFP, LMBR1L, NOL12, RBM48, SGMS1, SOX9, ABCC1

Column: pcbi.1010761.s009.xlsx-Fib_GEMs-V1746
Genes (16): CCDC57, KMT2C, ZNF480, TIMP2, KDM7A, BIRC5, GTPBP10, ZNF7, ZNF800, FOXK2, TTC13, SAP30, IRAK1, TCAP, FBXW7, UIMC1

Column: pcbi.1010761.s009.xlsx-Fib_GEMs-V1747
Genes (18): MED14, ACADSB, UBA7, RFX2, ZNF304, ARL5B, GALNT7, MAML3, PPP3CB, SRF, CABIN1, PILRB, NACC2, RPS6KB1, PRMT7, TOPORS, RAB11FIP2, HEATR1

Column: pcbi.1010761.s009.xlsx-Fib_GEMs-V1748
Genes (19): NFX1, SLC10A7, DENND1B, ETV3, FEM1A, CAPS, CNEP1R1, IREB2, DDHD2, AUTS2, NRIP1, U2AF1, KLHL12, INAFM2, CDKAL1, RFXAP, RPA1, GALNT7, CRTC2

Column: pcbi.1010761.s009.xlsx-Fib_GEMs-V1749
Genes (15): CSRP2, FEM1A, PHTF2, ACSS1, KLHL15, PREPL, SIRPA, OLFML2A, H2BC5, FKBP15, GAN, FBLN5, FGD4, CCDC184, MTMR3

Column: pcbi.1010761.s009.xlsx-Fib_GEMs-V1750
Genes (18): ETV3, FCMR, FAM13A, ZNF414, STAT4, EZH1, MAU2, MIDN, DENND4A, ATG9A, MYLK, METTL16, THBS1, KRT16, ZXDA, MKNK2, HPSE, GTPBP2

Column: pcbi.1010761.s009.xlsx-Fib_GEMs-V1751
Genes (19): CCDC146, ZNG1E, TOX2, LYPLAL1, TIPE1, EPM2AIP1, ZNF569, DIDO1, DYRK1A, MED14, DSC2, PECR, LYPD3, HEMK1, RFX1, RNF220, CGAS, CCDC14, TAF1C

Column: pcbi.1010761.s009.xlsx-Fib_GEMs-V1752
Genes (19): CDK12, HERC3, ZNF318, DCAF5, RNF19B, ANKRD17, LMO2, GATAD1, ITGA10, SNX20, UBXN7, PPIL2, LRIG1, LMNB1, INPP5B, PLA2G6, RESF1, SAA1, OTUD1

Column: pcbi.1010761.s009.xlsx-Fib_GEMs-V1753
Genes (16): EDEM1, GALK2, TFRC, ZNFX1, HBB, ZBTB44, OXR1, TRAPPC9, CALCOCO1, GAS1, MRPL1, ZFX, LMTK3, ATP13A3, MTMR4, ARMC7

Column: pcbi.1010761.s009.xlsx-Fib_GEMs-V1754
Genes (16): DSTYK, MMGT1, ZRSR2, TTC33, FAM167B, SLC49A3, HEMK1, RGP1, HERC1, PHLDA1, UNKL, SUGP2, SPOPL, CP, CHERP, FCHSD2

Column: pcbi.1010761.s009.xlsx-Fib_GEMs-V1755
Genes (17): CEP350, SHROOM1, UBA7, SNX10, MDM2, SIPA1L1, RABL2B, NOTCH4, YTHDF1, RPUSD2, KDM3B, PDE1B, CIC, LTO1, FAM228B, CDK10, CUL5

Column: pcbi.1010761.s009.xlsx-Fib_GEMs-V1756
Genes (18): ZNF773, SERPINB9, TCHP, DDHD1, SLC39A8, CDKN2C, MOB1B, DNAJC27, VPS26B, MKNK1, NR2C1, NRP2, SLC25A44, PPP1R35, UBR4, STAT5B, SNTB2, C2orf68

Column: pcbi.1010761.s009.xlsx-Fib_GEMs-V1757
Genes (17): HBB, RBBP5, NACA2, TNK2, AP3M1, SENP3, NEK7, METTL18, ZNF577, SLC2A11, ZNF514, ZNF41, APBB3, MLC1, SACM1L, MICA, TK2

Column: pcbi.1010761.s009.xlsx-Fib_GEMs-V1758
Genes (17): PEX6, AKNA, CORO7, SLC39A10, TBP, CCL7, TMEM245, CMTR2, CTBP1, PDLIM1, CLDN4, TMCC1, INSIG1, ZNF611, FBXO44, TRIOBP, EID3

Column: pcbi.1010761.s009.xlsx-Fib_GEMs-V1759
Genes (17): ARHGEF2, TPK1, INSIG1, PAFAH2, MIOS, IKZF4, ZNF254, GPR65, COQ7, ARHGEF9, DMKN, NFAT5, IRF9, NPEPL1, AP4E1, LYRM7, CSTF2T

Column: pcbi.1010761.s009.xlsx-Fib_GEMs-V1760
Genes (19): FEM1A, RAD54L2, PRDM8, ZSCAN12, SULT1C4, TNFAIP2, ZNF75A, EFNA1, DKK3, YJU2B, MTMR6, BEX3, METTL15, IFT38, FST, VRK3, RANBP10, MAGIX, SH2B3

Column: pcbi.1010761.s009.xlsx-Fib_GEMs-V1761
Genes (18): ITFG2, TIGIT, RPP21, GM2A, POC5, XIAP, MMD, ATP1B1, COG2, DHRS1, CEP57, CNOT11, PCMTD2, MMP14, AMIGO2, SLF2, ATP10A, PASK

Column: pcbi.1010761.s009.xlsx-Fib_GEMs-V1762
Genes (18): ARFGEF1, H2AC20, CADM1, IER5L, HELLS, CPPED1, GTPBP10, AMDHD2, MAP2K6, KIAA0319L, NCOA3, BRF1, TYK2, MEX3C, ARPIN, PDE7A, YTHDF3, PGGHG

Column: pcbi.1010761.s009.xlsx-Fib_GEMs-V1763
Genes (19): FCRLA, CLEC2D, NBPF14, SLC39A9, ATXN1, MAPRE2, HACE1, RAB1B, CBFA2T3, ASXL1, TRIM14, FAM184B, SLC26A2, ELL, CENPC, DGAT2, CRADD, NAALADL1, QSOX1

Column: pcbi.1010761.s009.xlsx-Fib_GEMs-V1764
Genes (19): HEATR5B, PTMA, FIG4, GNLY, GGA3, DIS3L2, RAP2C, TRAF3, SUGP2, LTN1, LAMB3, SHPRH, DXO, POU2F1, G2E3, SFMBT2, RFX5, HECTD4, GAS6

Column: pcbi.1010761.s009.xlsx-Fib_GEMs-V1765
Genes (17): TOR1AIP1, DPP4, MAP3K5, PRKAR2A, SP2, JADE2, AGAP9, TBL1X, CCN2, ZNF91, ANKFY1, ZNF700, DDI2, PDE4A, CWF19L2, TARBP1, RANBP9

Column: pcbi.1010761.s009.xlsx-Fib_GEMs-V1766
Genes (17): METTL3, ZNF75A, CFAP20, PEX26, LRRC58, MACIR, ZNF761, NADSYN1, SGPP1, RNF44, KAT6A, MRPL53, TPP2, NSUN6, FAR2, ATG2A, HYAL2

Column: pcbi.1010761.s009.xlsx-Fib_GEMs-V1767
Genes (17): CASD1, TLE1, POLR2M, RAF1, DENND2C, LIPT1, PIGM, DCAKD, PHACTR4, ZNF317, PROSER1, CA11, KDM3A, NBAS, KDM6B, NOL12, APPL1

Column: pcbi.1010761.s009.xlsx-Fib_GEMs-V1768
Genes (16): EP300, ZBTB11, NDE1, MAP4K2, RPS6KC1, NPC2, TENT4A, SGTB, RAPGEF6, EPHA4, DHX58, YTHDF3, SIN3B, STK38, ING5, PEX26

Column: pcbi.1010761.s009.xlsx-Fib_GEMs-V1769
Genes (17): COQ10A, LYRM7, MYD88, PGGHG, OMA1, ANKS3, S100PBP, ADAM19, ITPRIP, FBXO38, ZNF184, FDCSP, CYP27A1, CENPW, GPR155, AGFG1, DDX39B

Column: pcbi.1010761.s009.xlsx-Fib_GEMs-V1770
Genes (15): TMEM161B, TULP4, FXYD6, ZNF282, AFTPH, OAS2, SENP5, C17orf67, FBXO11, NUDCD3, ZFP30, SMAD7, PDPK1, RIMKLB, FUOM

Column: pcbi.1010761.s009.xlsx-Fib_GEMs-V1771
Genes (18): EGLN3, CYP3A5, DTX3, WIPF2, USP53, FXYD3, PODXL, RRAGB, SESN3, F8, ZNF570, KDM4C, TBC1D19, PCNX1, ZRANB1, SAMD9L, RAB3GAP2, NICN1

Column: pcbi.1010761.s009.xlsx-Fib_GEMs-V1772
Genes (18): TMLHE, MAPK14, SRF, NXPE3, LRRC28, CKAP2, XPO7, PHF12, METTL8, TCAF2, KAT6A, NUP98, ITPK1, FAABTP, NUDT7, ZNF281, ZBTB35, VILL
